Paper: PMC6967404 (part 4 of 5)
Gene lists read by software from the paper's tables and supplementary files (Rummagene). Names were converted to human gene symbols, whatever the organism studied; row order is not kept.

Column: Table_2.xlsx-D98VSD1-Unnamed_1
Caption: genes were differentially expressed (Q < 0.01, fold change > 2) (Figure 1 and **Table S2**)  Click here for additional data file
Genes (1881): A2ML1, AADAT, AANAT, ABAT, ABCA12, ABCB11, ABCC5, ABCF2, ABCF3, ABCG1, ABCG5, ABHD13, ABHD18, ABHD2, ABHD3, ABHD6, ABI3BP, ABRA, ABRAXAS1, ABTB3, ACAA2, ACAD11, ACAD9, ACADL, ACADS, ACAT1, ACBD7, ACER2, ACKR3, ACO2, ACOT13, ACSF3, ACSL1, ACSL5, ACSS2, ACTA1, ACTC1, ACTG2, ACVR2B, ADAM11, ADAM12, ADAM22, ADAMTS13, ADAMTS14, ADAMTS18, ADAMTS2, ADAMTS3, ADAMTS5, ADAMTS6, ADAMTSL2, ADAMTSL5, ADCK1, ADCY2, ADCY3, ADCY7, ADD3, ADGRA1, ADGRA2, ADGRG2, ADGRG5, ADGRL3, ADK, ADORA2B, ADPRHL1, ADPRM, ADRA2A, ADRA2C, AFAP1, AFAP1L1, AFG1L, AGL, AGPAT2, AGPAT3, AGTR1, AGXT2, AHDC1, AHI1, AHSG, AK1, AK4, AK8, AKAP1, AKR1D1, ALAD, ALDH1A1, ALDH1A2, ALDH7A1, ALG6, ALKBH4, ALKBH5, ALOX5AP, ALPK1, AMER1, AMER3, AMFR, AMOTL1, AMPD1, AMPD3, ANGPT2, ANGPTL2, ANGPTL4, ANGPTL7, ANK2, ANK3, ANKIB1, ANKRD1, ANKRD2, ANKRD9, ANKS1B, ANKZF1, ANO4, ANOS1, AOAH, AOX1, AP3S2, APBA2, APBB1, APCDD1L, APLNR, APOOL, APPL2, AQP11, AQP3, ARAP2, ARGLU1, ARHGAP15, ARHGAP28, ARHGAP42, ARHGAP45, ARHGEF10, ARHGEF26, ARHGEF39, ARHGEF9, ARID2, ARIH2, ARL5B, ARL6IP4, ARPC1B, ARRDC2, ARSJ, ARX, ASAP3, ASB1, ASB10, ASB2, ASB5, ASB7, ASIC1, ASIC4, ASPM, ASPN, ASS1, ASXL3, ATAD5, ATF3, ATF7IP, ATG10, ATG14, ATIC, ATN1, ATP13A2, ATP1A1, ATP1B4, ATP2A2, ATP2B1, ATP5MF, ATP5MK, ATP5PD, ATP9A, ATPSCKMT, ATXN10, AUH, AXDND1, AXIN2, AZIN2, B2M, B4GALNT3, BAG3, BAHCC1, BAIAP2L1, BANK1, BARD1, BCAS1, BCHE, BCKDHB, BCL11B, BCL2, BCLAF1, BDNF, BEST3, BFSP1, BGLAP, BHLHE40, BICD1, BLVRA, BMAL1, BMAL2, BMERB1, BMPER, BNC2, BOC, BPGM, BPTF, BRCA1, BRCA2, BTG2, BTK, BUB1, BUB1B, C11orf52, C17orf58, C1QA, C1QB, C1QC, C1QTNF2, C1QTNF6, C1QTNF7, C1S, C3AR1, C7, C7orf25, CA10, CAB39L, CACNA1C, CACNA1D, CACNA1G, CACNA2D2, CADM1, CADM3, CALD1, CALHM5, CALML4, CAMK1, CAPN5, CARD11, CASP2, CASR, CAV2, CCDC112, CCDC124, CCDC148, CCDC170, CCDC18, CCDC181, CCDC186, CCDC3, CCDC77, CCDC88A, CCL19, CCN5, CCND1, CCNE1, CCNE2, CCNG1, CCNO, CCR5, CCR7, CD109, CD180, CD38, CD3E, CD5, CD74, CD83, CD9, CDC45, CDC7, CDCA7, CDCA7L, CDH10, CDH11, CDH19, CDK1, CDK2, CDK2AP1, CDK6, CDKN1A, CDKN3, CDO1, CDON, CDPF1, CDR2, CEBPB, CELF5, CENPF, CENPK, CENPM, CENPT, CEP126, CEP128, CEP131, CEP162, CEP250, CEP55, CEP70, CEP95, CERCAM, CETP, CFAP100, CFAP107, CFAP36, CFAP410, CFAP97D1, CGN, CGNL1, CHAC1, CHDH, CHEK1, CHKA, CHL1, CHN1, CHODL, CHP1, CHRDL1, CHRM4, CHRNA1, CHRND, CHST9, CHTF8, CIITA, CIRBP, CKAP2, CKAP4, CKMT2, CLCN4, CLDN1, CLDN19, CLEC19A, CLEC3A, CLIC3, CLIC5, CLIP4, CLN6, CLSPN, CLU, CLUH, CMKLR1, CNGA3, CNKSR1, CNMD, CNN2, CNR1, CNST, CNTN2, COBL, COBLL1, COCH, COL10A1, COL11A1, COL12A1, COL13A1, COL14A1, COL15A1, COL19A1, COL1A2, COL20A1, COL22A1, COL24A1, COL4A3, COL4A5, COL4A6, COL5A1, COL5A2, COL9A1, COLQ, COMTD1, COPS5, COPS8, COQ10A, COQ10B, COX5A, COX6A1, COX7A2, COXFA4L3, CPAP, CPE, CPM, CPNE9, CPQ, CPS1, CPT2, CPTP, CPZ, CRB1, CRCP, CRELD1, CREM, CRISPLD1, CRKL, CRTAP, CS, CSF3R, CSMD1, CSMD2, CSRP2, CSRP3, CTBP2, CTNND2, CTSS, CWC27, CWF19L2, CX3CR1, CXCL12, CYBB, CYBRD1, CYFIP2, CYP26B1, CYP2U1, CYP7B1, CYTH4, CYTIP, DAB2, DACH1, DACH2, DACT1, DACT2, DAPK3, DBI, DBNDD2, DBT, DCBLD1, DCBLD2, DCN, DCTD, DDHD1, DDIT4, DDO, DECR1, DENND1B, DENND2A, DENND2C, DENND4A, DENND6B, DEPDC1, DEPDC7, DEXI, DGKG, DGKH, DGKI, DGLUCY, DHRS7, DHRS7C, DIAPH3, DIPK2A, DIS3, DKK2, DLAT, DLC1, DLEC1, DLGAP1, DLGAP2, DLK1, DMC1, DMD, DMGDH, DMRT2, DNA2, DNAAF1, DNAJB2, DNAJB4, DNAJC12, DNAJC6, DNER, DNMT3A, DOCK2, DOCK3, DOK5, DOT1L, DPEP1, DPP10, DPP7, DPP8, DPY19L3, DPYSL4, DRC11, DRC5, DRP2, DSCC1, DTL, DTNA, DTWD1, DTX3L, DTYMK, DUSP15, DUSP22, DUSP26, DYNC1I1, DYNC2LI1, DYNLL2, DZIP1, E2F1, E2F8, EBF2, EBF3, ECHDC1, ECHS1, ECI2, ECM2, ECRG4, EDIL3, EDNRA, EDNRB, EEF2K, EFCAB5, EGFL6, EHHADH, EIF1B, EIF4G2, EIF5, ELMO3, ELMOD2, ELOVL6, EMB, EMC2, ENDOD1, ENOX1, ENTPD6, ENTREP1, ENTREP2, EPB41L3, EPB41L4B, EPB41L5, EPDR1, EPHA3, EPHA5, EPHA7, EPHB2, ERBB2, ERBB3, ERCC6L, ERRFI1, ESF1, ESRRB, ESRRG, ETFA, ETFDH, ETFRF1, ETNK2, ETV1, ETV5, EVC, EXO1, EXOC8, EYA1, EYA2, EZH2, FA2H, FAAH, FAAP100, FAAP24, FABP3, FABP5, FAM110A, FAM114A2, FAM131B, FAM135B, FAM13A, FAM171A1, FAM184A, FAM204A, FAM20A, FAM217B, FAM219A, FAM78A, FANCC, FANCL, FAP, FAR1, FASLG, FAT1, FAT2, FAT3, FAT4, FBLIM1, FBLN1, FBLN5, FBN2, FBP1, FBP2, FBRSL1, FBXL15, FBXL22, FBXO22, FBXO31, FBXO32, FBXO39, FBXO40, FBXO5, FBXW4, FBXW7, FCSK, FDXACB1, FEM1A, FEN1, FERMT2, FERRY3, FETUB, FEZ1, FFAR4, FGF1, FGF18, FGF2, FGFR1, FGFR2, FGFR4, FGFRL1, FGGY, FGL1, FHL1, FHL2, FIBIN, FIGN, FIGNL2, FITM2, FLVCR1, FMN2, FMNL2, FMO3, FMOD, FNBP4, FNDC1, FNDC5, FOLH1, FOS, FOSL2, FOXG1, FOXO1, FOXP2, FRA10AC1, FRAS1, FREM1, FREM2, FRMD1, FRMD3, FRMD5, FRMPD4, FSHR, FST, FSTL1, FSTL5, FUBP3, FUNDC2, FURIN, FYB1, FZD3, FZD9, G0S2, G3BP1, GABBR2, GABRA1, GABRB2, GABRD, GABRG2, GADD45B, GADL1, GAL3ST1, GALK2, GALNT10, GALNT17, GALNT6, GANC, GAPDH, GAREM2, GAS2, GAS2L3, GASK1A, GATB, GATM, GBGT1, GCDH, GCH1, GCNT4, GDA, GDAP1L1, GDPD1, GET1, GFRA1, GFRA4, GGT7, GINS1, GINS2, GIT1, GJC2, GLDC, GLDN, GLI3, GLIS2, GLRX, GLRX5, GLS, GLT8D2, GM2A, GNA12, GNA13, GNAL, GNAT3, GNAZ, GNB3, GNL2, GNMT, GOLGA4, GOLM1, GORAB, GPAM, GPATCH2, GPD2, GPI, GPR146, GPR160, GPR174, GPR20, GPR37L1, GPR39, GPR65, GPR68, GPR85, GPRC5B, GPRC5C, GPSM2, GPT2, GPX7, GPX8, GRAMD1B, GRAMD2A, GRHL3, GRHPR, GRIA1, GRIK4, GRIN3B, GRIP2, GRK5, GRM4, GSAP, GSTK1, GTSE1, GUCY1A1, GXYLT2, HADHA, HADHB, HAGH, HBEGF, HCLS1, HCN1, HCN3, HDAC2, HDAC4, HECW1, HELLS, HEPACAM, HERC4, HFM1, HGF, HIF1AN, HINT2, HK1, HLA-DMA, HMG20A, HMGB1, HMGB2, HMGN2, HMMR, HNMT, HNRNPA3, HNRNPDL, HNRNPK, HNRNPM, HOMER1, HOMER3, HOXA2, HOXA4, HOXC6, HOXC8, HOXD10, HOXD8, HPGD, HPS6, HPX, HSD11B1L, HSDL1, HSDL2, HSP90AA1, HSPA2, HSPA8, HSPB2, HSPB7, HSPB8, HSPBAP1, HSPE1, HSPH1, HTR1A, HTR2C, HUNK, HYAL1, ICE2, ID2, IDE, IFRD1, IFT172, IFT20, IFT74, IFT81, IGDCC4, IGF2BP1, IGF2BP2, IGF2BP3, IGFBP2, IGSF11, IKBKE, IKZF1, IKZF3, IL10RA, IL17D, IL17RD, IL2RB, IL2RG, IL6R, IL7R, IMPG2, INKA1, INPP5J, INPPL1, INSIG1, INSYN1, INTU, IQSEC1, IQSEC3, IQUB, IRAG2, IRF1, IRF6, IRF8, IRF9, ITFG1, ITFG2, ITGA11, ITGB2, ITGB3BP, ITGB8, ITGBL1, ITM2C, ITPR3, ITPRID2, ITSN1, JAG2, JAK3, JCHAIN, JMJD6, JMJD8, JPH3, JUND, KANK1, KANK4, KAT6B, KAZN, KCNA2, KCNA3, KCNC2, KCNE3, KCNG1, KCNG2, KCNH2, KCNH6, KCNJ12, KCNJ2, KCNJ5, KCNK17, KCNK2, KCNN1, KCNN2, KCNQ4, KCNQ5, KCTD15, KCTD19, KCTD20, KCTD21, KCTD8, KDM7A, KERA, KHDRBS1, KHDRBS2, KIAA0408, KIAA0586, KIAA0930, KIF14, KIF15, KIF18A, KIF18B, KIF1A, KIF20A, KIF23, KIF9, KIFC3, KIRREL1, KL, KLF13, KLF4, KLHDC1, KLHDC8A, KLHDC8B, KLHL22, KLHL3, KLHL30, KLHL4, KLHL40, KMT2E, KNG1, KPNA2, KREMEN1, KRT12, KRT19, KTN1, KY, L3MBTL1, L3MBTL3, LACTB2, LACTBL1, LAMA4, LAMB1, LAMB2, LAMB3, LAMB4, LAP3, LAPTM4B, LAPTM5, LCAT, LCP1, LCP2, LDB2, LDHB, LGALS2, LGALS3, LGI1, LGI2, LGR4, LHFPL2, LIMD1, LIN7A, LINGO1, LIPG, LITAF, LMCD1, LMNB1, LMNB2, LMO7, LMOD2, LMTK1, LMX1A, LNX1, LONRF1, LONRF3, LOX, LPAR1, LPAR4, LPAR6, LPCAT2, LPCAT3, LPP, LRCH1, LRFN2, LRIG1, LRIG3, LRP11, LRPAP1, LRPPRC, LRRC17, LRRC2, LRRC38, LRRC3B, LRRC8D, LRRCC1, LRRTM4, LTBP1, LUC7L3, LY96, LYAR, LYRM4, MACROH2A2, MAF, MAFA, MAK, MANBA, MAP1LC3C, MAP2K3, MAP2K6, MAP3K15, MAP3K19, MAP3K4, MAP3K8, MAP4K4, MAP7, MAPKAPK3, MAPRE2, MAPT, MARCKS, MARCO, MASP2, MAST4, MATK, MATN2, MATN4, MB21D2, MCCC1, MCEE, MCM2, MCM3, MCM5, MCM8, MCPH1, MDFI, MDGA2, MDH1, ME1, MEI1, MELK, MELTF, MEOX2, MEX3A, MEX3B, MFAP2, MFAP5, MFHAS1, MFN1, MFN2, MFNG, MGRN1, MICOS13, MICU1, MID1IP1, MIEN1, MIF4GD, MIGA2, MIPEP, MIX23, MKX, MLIP, MLNR, MME, MMP9, MNS1, MOV10, MOXD1, MPEG1, MPHOSPH10, MPHOSPH6, MPP1, MPP2, MPP3, MPP7, MPPE1, MRPL15, MSH4, MSS51, MSTO1, MTBP, MTCL1, MTFR1, MTFR1L, MTHFD2, MTREX, MTSS2, MTURN, MYBL2, MYBPC1, MYBPC3, MYBPH, MYCBPAP, MYCN, MYCT1, MYH11, MYH7B, MYL10, MYLK2, MYLK3, MYLK4, MYO10, MYO15A, MYO16, MYO1F, MYO1G, MYO7B, MYO9A, MYOC, MYOCD, MYOM3, MYOT, MYOZ1, MYOZ2, MYPN, NAA20, NAALADL2, NAB2, NALCN, NAPEPLD, NAV2, NCAM1, NCAM2, NCAPG, NCAPG2, NCAPH, NCBP3, NCF2, NCF4, NCKAP5, NCMAP, NDC80, NDRG4, NDST4, NDUFA5, NDUFS6, NEBL, NECAP1, NEGR1, NEK1, NEK2, NEK9, NETO2, NEXN, NFASC, NFIL3, NFKBIE, NFKBIZ, NFU1, NFYC, NGEF, NHSL1, NHSL3, NIN, NINJ2, NIPA1, NIPSNAP2, NKD1, NLGN3, NLN, NLRC3, NLRC5, NNT, NOCT, NOL8, NOS1, NOS2, NOVA1, NOXO1, NPAS3, NPM1, NPR2, NPR3, NR2F1, NR2F2, NR4A3, NR5A2, NRCAM, NRG1, NRG3, NRGN, NRN1, NRP2, NRSN1, NRTN, NRXN3, NSL1, NT5C1A, NT5C2, NTMT2, NTN3, NTRK3, NUCLEOLIN, NUDT13, NUDT2, NUDT6, NUF2, NUGGC, NUSAP1, NYX, OARD1, OAT, OBI1, OBSL1, OCSTAMP, ODF2, OGFOD2, OGG1, OGN, OGT, OIT3, OLFM1, OLFML2A, OLFML3, OPHN1, ORC2, ORC6, OSBP2, OSR1, OSR2, OTUD7A, OVCH2, P2RY1, P2RY4, P2RY6, P2RY8, P3H2, P3H4, P4HA3, PABPC4, PACRG, PADI3, PAK1, PALM, PALMD, PAMR1, PANK1, PANX3, PAPLN, PAPPA, PAPSS2, PAQR7, PARK7, PARP16, PARP6, PARS2, PARVB, PASK, PATZ1, PCDH18, PCDHGC3, PCGF3, PCMTD2, PCNT, PCYOX1L, PDAP1, PDE10A, PDE1A, PDE4B, PDE4C, PDE4D, PDE5A, PDE6C, PDGFC, PDGFD, PDGFRL, PDK1, PDK3, PDLIM7, PDP1, PDZRN4, PECR, PENK, PER2, PER3, PEX2, PEX7, PFDN4, PFKFB3, PFKFB4, PGAM1, PGAP3, PGGHG, PGM1, PGM2L1, PGP, PHC1, PHEX, PHF14, PHF2, PHGDH, PHKA1, PHKB, PHKG1, PHLDB2, PHOSPHO1, PHYHIPL, PI15, PIBF1, PIGF, PIGY, PIK3AP1, PIK3R1, PIK3R5, PIK3R6, PIM1, PIM3, PITPNB, PITX2, PKD2, PKM, PKP1, PKP2, PLA2G12B, PLA2G15, PLA2G2E, PLA2G4A, PLA2G4F, PLA2G7, PLA2R1, PLAG1, PLBD1, PLCB4, PLCH2, PLCL2, PLCXD2, PLD4, PLEK, PLEKHA6, PLEKHG1, PLK1, PLK4, PLN, PLP1, PLPP5, PLPP7, PLPPR3, PLSCR5, PLTP, PLXNA2, PLXNA4, PLXNC1, PMEL, PMP2, PMP22, PNISR, PNN, POF1B, POFUT3, POLA1, POLE3, POLG2, POLQ, POPDC3, POSTN, POU2F1, PPARA, PPARGC1A, PPDPFL, PPFIBP2, PPIF, PPM1E, PPM1H, PPM1J, PPP1CB, PPP1R12A, PPP1R14C, PPP1R15B, PPP1R1C, PPP1R27, PPP1R36, PPP1R3A, PPP1R3C, PPP1R3D, PPP2R2C, PPP2R3B, PRC1, PRDM11, PRDM4, PRELID3B, PREPL, PRICKLE2, PRIMA1, PRKAG3, PRKAR1B, PRKAR2B, PRKCB, PRKCH, PRKCI, PRKCQ, PRLR, PRMT8, PROKR2, PROS1, PROSER1, PROSER2, PRPS2, PRR5L, PRRG1, PRRG4, PRRX1, PRSS23, PRTG, PSD2, PSTPIP1, PTAFR, PTCH2, PTGER3, PTGES, PTGR2, PTK2B, PTMA, PTN, PTP4A3, PTPDC1, PTPN21, PTPN22, PTPN6, PTPN7, PTPRC, PTPRF, PTPRM, PTPRS, PTPRT, PTPRU, PTPRZ1, PTTG1IP, PUSL1, PXDNL, PYCR3, QKI, RAB19, RAB33B, RAB44, RAB7B, RABEPK, RAC2, RAD21, RAD51AP1, RALA, RALGPS2, RAMP3, RAP1GAP, RAPGEF4, RARB, RASGRF1, RASGRF2, RASL11B, RASL12, RASSF5, RBBP7, RBFOX2, RBL1, RBM47, RBMS3, RBPMS2, RCAN1, RCC2, RCN1, RCN2, RCSD1, RELN, REPS2, RETREG1, REV3L, RFC4, RFC5, RFTN2, RGL1, RGS18, RHAG, RHBDF1, RHNO1, RHOBTB1, RHOBTB3, RHOG, RHOJ, RHOQ, RHPN1, RIC1, RNASEH2B, RND2, RNF122, RNF14, RNF144B, RNF150, RNF168, RNF213, RNF223, RNH1, ROBO2, ROCK1, ROS1, RPGR, RPL22, RPL24, RPL27, RPL3, RPL3L, RPL5, RPS24, RPS27L, RPS6KC1, RPSA, RRAD, RRAGD, RRBP1, RRM2B, RSPO2, RSPO3, RSRC2, RUNX1, RUNX1T1, RWDD3, RYR3, S100A10, S100A6, S100B, S1PR4, SAMD8, SAMHD1, SAMSN1, SAP30L, SARDH, SARM1, SASH3, SATB1, SCAF11, SCG3, SCIN, SCN4B, SCRN1, SDK1, SDK2, SDR42E1, SEC62, SELE, SELENOO, SEMA3A, SEMA3B, SEMA3D, SEMA5A, SEMA5B, SEMA6A, SEPTIN3, SEPTIN7, SERINC2, SERTAD4, SESTD1, SETBP1, SETD1B, SETD7, SFRP1, SFRP2, SFRP5, SFSWAP, SGCE, SGMS2, SGO1, SH3BGR, SH3BP1, SH3GL3, SH3PXD2B, SHCBP1, SHISA2, SHROOM2, SIPA1L2, SKA3, SKI, SLA, SLBP, SLC11A1, SLC12A5, SLC15A2, SLC16A10, SLC16A2, SLC16A7, SLC19A1, SLC19A2, SLC1A6, SLC22A16, SLC24A4, SLC25A25, SLC25A29, SLC25A30, SLC25A34, SLC25A42, SLC25A5, SLC26A5, SLC29A4, SLC2A12, SLC2A6, SLC2A8, SLC31A1, SLC35F1, SLC35F3, SLC35F4, SLC35H1, SLC37A4, SLC38A3, SLC38A4, SLC41A2, SLC41A3, SLC44A3, SLC47A2, SLC4A10, SLC4A4, SLC4A7, SLC60A2, SLC6A14, SLC6A7, SLC7A5, SLC9A8, SLC9D1, SLCO5A1, SLIT1, SLIT3, SLITRK3, SLITRK4, SLITRK5, SLX4IP, SLX9, SMAD9, SMARCA1, SMC2, SMC3, SMC4, SMC5, SMCR8, SMIM5, SMOX, SMPD1, SMPD2, SMPX, SMTNL2, SNAP47, SNAP91, SNCA, SNCAIP, SNCG, SNTB1, SNX17, SNX7, SOAT1, SOCS3, SOX10, SOX18, SOX8, SPATA1, SPATA7, SPATS2L, SPC25, SPI1, SPNS3, SPON2, SQLE, SRCIN1, SRD5A2, SRGN, SRPX, SRR, SRRM1, SRSF11, SRSF5, SS18L1, SSBP2, SSPN, ST3GAL4, ST6GALNAC5, ST8SIA5, STAM, STARD5, STARD8, STAT1, STAT4, STC2, STK17A, STK3, STKLD1, STRIP2, SUCLG2, SULF1, SULF2, SVIL, SYK, SYNE2, SYNJ2, SYNM, SYNPR, SYT1, SYT11, SYT6, SYTL3, TACC1, TADA2A, TAF1C, TAF7, TAGAP, TANGO2, TAP1, TAP2, TAPBP, TAPBPL, TASOR, TBC1D16, TBC1D19, TBC1D31, TBX1, TBX3, TBX5, TBXAS1, TCAIM, TCF7L2, TCHP, TCP11L2, TDRKH, TECRL, TEKT1, TERF1, TESK2, TEX9, TFB1M, TFPI, TGM4, THAP9, THBS1, THBS2, THBS4, THEMIS2, THSD4, TIA1, TIMM8A, TIMM9, TIPARP, TJP3, TK1, TLCD2, TLE5, TLK1, TLR4, TLR5, TM4SF4, TM6SF1, TMC6, TMEM108, TMEM116, TMEM132B, TMEM132C, TMEM132D, TMEM164, TMEM17, TMEM200C, TMEM204, TMEM220, TMEM242, TMEM245, TMEM255A, TMEM268, TMEM65, TMEM80, TMEM86A, TMEM97, TMEM98, TMOD1, TMOD4, TMPRSS7, TNC, TNFRSF11B, TNFRSF19, TNFRSF21, TNFRSF6B, TNFRSF8, TNFSF10, TNMD, TNNC1, TNNI1, TNNI2, TNNT3, TNRC18, TNRC6A, TNRC6C, TOB1, TOM1, TOMM22, TOP2A, TOX, TPBG, TPGS2, TPH1, TPM2, TPPP, TPPP3, TRABD2B, TRAF1, TRAF3, TRAF3IP3, TRAF4, TRDN, TREM2, TRIM36, TRIM63, TRIM71, TRMT6, TRPC4, TRPM8, TRPV3, TSHZ1, TSHZ3, TSPAN15, TSPAN4, TSPO2, TTC21B, TTK, TTL, TTLL9, TTPA, TTPAL, TTYH2, TUBB, TUT7, TWIST1, TXK, TYMS, U2SURP, UBAC1, UBALD2, UBE2C, UBE2D3, UBE2G1, UBE2T, UBXN10, UBXN2A, UCHL1, UCP3, UGP2, UGT8, UHRF1, UNC13C, UNC45B, UNC5A, UPF3B, UPP2, UQCRC1, UQCRFS1, UROS, USP1, USP16, USP6NL, USP8, UTS2R, VAPB, VAV2, VCL, VEGFA, VILL, VIPR1, VIPR2, VOPP1, VPS37B, VPS37C, VSIG10, VSTM4, VWCE, VWF, WBP1L, WDCP, WDFY4, WDHD1, WDR76, WDR90, WFS1, WHAMM, WNT5A, WSB1, WT1, XDH, XIRP1, XKR7, YKT6, YWHAQ, ZBED4, ZBTB18, ZC3H12A, ZC3H12B, ZC3H12D, ZCCHC8, ZDHHC8, ZEB1, ZFHX4, ZFYVE27, ZMAT4, ZMIZ1, ZNF362, ZNF365, ZNF385C, ZNF395, ZNF423, ZNF518A, ZNF536, ZNF703, ZNF76, ZNF804A, ZNF821, ZNF827, ZNFX1, ZNRF2, ZRANB2, ZZEF1

Column: Table_2.xlsx-D98VSD14-Unnamed_1
Caption: genes were differentially expressed (Q < 0.01, fold change > 2) (Figure 1 and **Table S2**)  Click here for additional data file
Genes (660): ABCA4, ABCB11, ABCB9, ABCC5, ABCG1, ABHD2, ABRA, ACOD1, ACSBG2, ACSF3, ACSM5, ACTB, ACTC1, ACVR2B, ADA2, ADAMDEC1, ADAMTS5, ADAMTS6, ADAMTSL2, ADCY2, ADCY7, ADGRG1, ADGRG5, ADK, ADORA2B, ADRA2A, AGXT2, AK4, ALDH1A1, ALDOC, ALOX5AP, AMD1, AMPD1, AMPD3, ANK3, ANKIB1, ANKRD1, ANKS1A, ANOS1, AOAH, AQP4, ARHGAP15, ARHGAP28, ARHGAP45, ARL14, ARL4C, ARPC1B, ARRDC2, ASS1, ATF3, ATF4, ATP1B1, ATP5MC3, ATPSCKMT, ATXN7, B2M, B4GALNT3, BAG3, BANK1, BCHE, BCL11B, BCL6, BCO1, BFSP1, BLK, BMP5, BTBD10, BTG2, BTK, C11orf52, C11orf96, C17orf58, C1QC, C3AR1, C7, CA9, CALHM5, CAMK2A, CAP1, CARD11, CARMIL2, CBL, CCDC92, CCL19, CCM2, CCN1, CCNE1, CCR5, CCR7, CCSAP, CD3E, CD44, CD74, CD8B, CD9, CDC42EP4, CDH19, CDH8, CDKN1A, CFAP44, CH25H, CHKA, CHL1, CHODL, CHRNA1, CIITA, CLCN1, CLCN4, CLDN5, CLIC2, CLIC5, CLU, CMKLR1, CNN2, CNP, CNR1, CNRIP1, COL11A1, COL13A1, COL22A1, COL24A1, COMP, COQ10B, COXFA4L3, CPEB2, CPS1, CPTP, CRB1, CREB3, CREB5, CRISPLD2, CRLF1, CRTAM, CSF3R, CTIF, CTNNA3, CTSS, CX3CR1, CXCL14, CXCR4, CXCR5, CYBB, CYGB, CYP2U1, CYTIP, DAB2IP, DACT2, DBNDD2, DDA1, DENND2C, DENND4A, DENND5B, DEPDC1, DGKH, DHCR24, DHRS7B, DHRS7C, DISP3, DKK2, DLG5, DLL4, DMC1, DMD, DMGDH, DNAJA4, DNAJB4, DNAJC6, DSCC1, DTWD1, DUSP15, DUSP5, DYNLL2, DYRK2, EBP, EDA2R, EDNRB, EGLN3, EGR1, EIF4EBP1, EIF4G2, EMB, ENTREP1, EPB41L3, EPHA2, ERO1A, ERRFI1, ETFDH, ETS2, EXOC8, EYA1, EYA2, FAAH, FABP1, FAM13A, FAT1, FAT3, FBLN5, FBN2, FBXL22, FBXO9, FDPS, FETUB, FGF1, FGFR2, FGFRL1, FGL2, FHIP1A, FIGN, FKBP1B, FOS, FOSL2, FOXO1, FOXO3, FRAS1, FREM1, FRMD1, FRMD3, FRRS1, FRS2, FST, FYB1, FZD9, GABRA1, GABRG2, GALNT6, GAMT, GAREM1, GATM, GCLC, GFOD1, GGT5, GIPC2, GLRX, GMFB, GNA12, GNA13, GPCPD1, GPR63, GPR68, GPRIN3, GPX1, GRB10, GRIN2A, GRTP1, GSTZ1, HACD1, HCLS1, HDX, HEBP1, HERC4, HIF1AN, HOMER3, HPGD, HPSE, HPX, HRH2, HSP90AA1, HSP90AB1, HSPA2, HSPA4L, HSPA8, HSPB1, HSPB7, HSPB8, HSPH1, ICOSLG, IDH3A, IFI30, IFITM5, IGF2BP1, IGF2BP3, IGSF11, IKBKE, IKZF1, IKZF3, IL10RA, IL11RA, IL20RA, IL21R, IL2RB, IL2RG, IL34, IL7R, INPP5D, INPPL1, IRF6, IRF8, ITGB1BP2, ITGB2, ITK, JAK1, JAK3, JCHAIN, JMJD6, JUND, KALRN, KATNA1, KBTBD11, KCNA3, KCNH6, KCNJ15, KCTD15, KCTD8, KIAA0930, KIAA1191, KL, KLF6, KLHL23, KLHL40, LACTBL1, LAMA4, LAMB4, LAMP5, LAPTM5, LARGE1, LCK, LCP1, LCP2, LGALS2, LGALS3, LIPA, LIPG, LITAF, LNPK, LONRF1, LONRF2, LONRF3, LOXHD1, LOXL2, LPL, LRIG3, LRRC17, LRRTM3, LZTS3, MAP2K3, MAP3K14, MAP3K21, MAP3K4, MAP3K8, MAP4K4, MAST3, MAT1A, MATN2, MBTPS2, MCEE, MCM8, MEGF10, MFNG, MGAT3, MIDN, MLIP, MME, MORN4, MPEG1, MST1, MYBPC3, MYC, MYD88, MYMK, MYO16, MYO1F, MYO1G, MYOC, MYOCD, MYOG, MYOZ2, NAB2, NACC2, NAV2, NAXD, NCF1, NCF2, NDST4, NDUFA6, NEK6, NFASC, NFATC1, NFIL3, NFKBIE, NFKBIZ, NLRC3, NMNAT3, NMRK2, NOCT, NOS1, NOXO1, NPAS3, NPC2, NPR3, NPTX1, NPTX2, NR4A2, NR4A3, NRBP1, NRDE2, NRG1, NT5C3A, NUDT2, NUP43, OAF, OAT, OTUD7B, OVCH2, OXSR1, P2RY6, P4HA2, P4HB, PAK2, PALMD, PAMR1, PAPLN, PARVB, PCDH15, PCDH9, PCGF5, PCYOX1, PDP1, PDP2, PDZD7, PDZRN3, PENK, PFKFB3, PGR, PHEX, PI15, PIEZO1, PIK3AP1, PIK3CD, PIK3R5, PIK3R6, PIM1, PIM3, PISD, PKHD1, PLA2R1, PLBD1, PLD4, PLEKHB2, PLEKHD1, PLEKHH3, PLXNC1, PNRC1, PPARD, PPARG, PPDPF, PPFIBP2, PPM1D, PPM1H, PPP1R15B, PPP1R27, PPP1R3C, PPP1R3D, PPP2R3B, PPP6R3, PREX1, PRKAG3, PRKCB, PRKCQ, PRKN, PROKR2, PROSER2, PRPS2, PRRG4, PRSS23, PRUNE2, PSTPIP1, PTAFR, PTBP3, PTCHD3, PTGS2, PTK2B, PTPDC1, PTPN22, PTPN6, PTPN7, PTPRC, PTPRJ, PTPRN, PTPRQ, PTPRT, PTPRZ1, PTX3, QPCT, RAB20, RAB7B, RAC2, RAI1, RAPGEF4, RASGRP1, RASL11B, RASSF2, RASSF5, RBFOX2, RETREG1, RFTN1, RFTN2, RGS14, RHOG, RIC1, RICTOR, RIMBP2, RIPK2, RNF149, ROR1, ROR2, RP2, RRAD, RREB1, RTN4RL2, RUNX1, RUNX1T1, RUSC2, S100A10, S100A6, SACS, SAMD4A, SAMHD1, SAMSN1, SARDH, SASH3, SBNO2, SCIN, SCN4B, SCPEP1, SDCBP, SELE, SEMA3B, SERPINE2, SERTAD2, SFRP5, SGMS2, SH3BP1, SHISA4, SLA, SLAIN2, SLC15A2, SLC16A10, SLC16A3, SLC1A6, SLC22A16, SLC24A4, SLC25A12, SLC25A24, SLC25A29, SLC25A38, SLC25A47, SLC2A6, SLC35A3, SLC38A2, SLC38A4, SLC39A10, SLC45A4, SLC7A2, SLC9A2, SMG1, SMG7, SMTNL2, SNAP47, SNAP91, SNN, SNTB1, SNX8, SOCS3, SPART, SPI1, SPON2, SPRY2, SRGN, SS18L1, SSH2, ST3GAL1, ST6GAL1, ST8SIA4, ST8SIA5, ST8SIA6, STAT4, STK10, STOM, STOX2, STRIP2, SUSD1, SYK, SYNGR3, SYNM, SYNPO2, SYNPO2L, SYPL2, SYTL3, TADA2A, TAGAP, TAOK3, TAP1, TAP2, TBC1D16, TBX3, TBXAS1, TCIRG1, TDRKH, TEKT1, TET2, TGM2, TGM4, THBS1, THSD7B, THUMPD2, TIA1, TIAM1, TIMM9, TIMP3, TIPARP, TLE5, TLR4, TM6SF1, TMEM123, TMEM164, TMEM200A, TMEM63C, TMEM98, TMOD1, TNC, TNFRSF11A, TNFRSF19, TNFRSF6B, TNFSF10, TNS1, TP73, TRABD2B, TRAF2, TRAF3, TRAF4, TSPAN2, TTLL4, TTYH2, TUBB, TXK, UBASH3A, UNC13D, UNC45B, UPF1, USP35, UTS2R, VCL, VEGFC, VIPR2, VPS37B, VSIR, VWA1, WBP1L, WDFY4, WHAMM, WNT5A, XBP1, XDH, XIRP1, YWHAG, ZAP70, ZBTB16, ZC3H12C, ZC3H12D, ZNF536

Column: Table_2.xlsx-D98VSD56-Unnamed_1
Caption: genes were differentially expressed (Q < 0.01, fold change > 2) (Figure 1 and **Table S2**)  Click here for additional data file
Genes (110): ABCB11, ABCB9, ABHD2, ABRA, ACTC1, AMPD3, ANKIB1, ANKRD1, ARID5A, ARRDC2, ASB12, ASB5, ATP1B1, BTG2, CEBPD, CHAC1, CIDEA, CLCN4, CPS1, DCUN1D5, DENND2C, DLG5, DNAJA4, DOK5, DYRK2, EDA2R, EDNRB, ELL, FAM13A, FBXL22, FBXO32, FKBP5, FOS, FOXO1, FOXO3, GADD45B, GASK1A, GATM, GLUL, GRB10, GRIP2, HERC4, HPCAL4, HSPA2, HSPB7, HSPB8, INSIG1, JUND, KBTBD11, KCTD20, KLF15, KLHL30, KLHL40, KLHL8, KY, LACTBL1, LHFPL5, LRRTM3, MAP3K15, MAP3K4, MYBPC3, MYF6, MYOC, NCKAP5, NFIL3, NOCT, NOXO1, NPTX1, OTUD7B, PCARE, PDE10A, PDK4, PLEKHO1, PLIN2, PM20D2, PNPLA2, PPM1D, PPP1R27, PPP2R3B, PROSER2, RETREG1, RIC1, RRAD, SBK2, SCNN1A, SESN1, SGMS1, SGMS2, SLC16A10, SLC25A29, SLC26A5, SLC38A4, SLC43A2, SNAP47, SPART, SPRY2, STC2, SYNPO2, TENT5C, TGIF1, THBS1, TMEM164, TRIM63, UTS2R, VWA1, WBP1L, WDCP, XIRP1, ZBTB16, ZSWIM7
